Paper: PMC4350406
Gene lists read by software from the paper's tables and supplementary files (Rummagene). Names were converted to human gene symbols, whatever the organism studied; row order is not kept.

Column: fneur-06-00044.nxml--Gene_symbol
Caption: gene expression. To assess this possibility, we treated FRDA neuronal cells with compounds 109, 2**3**  List of genes uniquely regulated by 109 and involved in gene expression or chromatin structureH2AFY2PCGF2PLAGL1MLXIPLZNF586ABT1ZFXPRKDCPOU4F2POLEZNF92TRIM25
Genes (12): TRIM25, PLAGL1, PCGF2, MLXIPL, POU4F2, ZNF92, PRKDC, ABT1, MACROH2A2, POLE, ZFX, ZNF586
